Source: Rummagene, which extracts columns of genes from supplementary tables. Genes are given as human symbols even where the study used another organism, and not in the table's order.

Genes (331): AAK1, ABCC2, ACP5, ACTR6, ADAMTS3, ADORA3, AKTIP, ALDH6A1, ALLC, AMHR2, ANGPT1, ANKRD2, ANXA6, APBB3, APOA1, APOA4, APOC3, ARHGEF38, ARL3, ARMC2, ARMH1, ATG3, ATOH7, ATOH8, ATP6V0A4, ATP6V1F, AUP1, B3GNT4, B4GALT4, BBC3, BCAT2, BCL2A1, BCL2L11, BCL2L2, BCL3, BRAT1, C10orf90, C10orf95, C11orf21, C11orf97, C17orf78, C1QL3, C1QTNF7, C6orf132, CALML3, CAPRIN2, CARNMT1, CASP9, CAV1, CCR1, CD1D, CD80, CDC14A, CDK4, CDKN2AIP, CEBPE, CENPA, CERK, CHID1, CHTOP, CIMAP1B, CKS1B, CLDN22, CLEC18B, CLK1, CNKSR1, CNTNAP3B, COL18A1, COLGALT1, COTL1, CPSF1, CREBZF, CRIP2, CRYGD, CSDC2, CTBP1, CTNS, CXXC5, CYP2C9, CYTH2, DDX50, DENND3, DKK4, DNAH10, DNAJC5B, DYNC1H1, ECH1, EDIL3, EDN2, EEF2K, ENAH, ENPP2, ERLN, ERMP1, FAAP20, FAM107B, FAM151A, FAM168B, FAM3D, FGF1, FKBP5, FLRT1, FLVCR1, FOXH1, FXYD2, GJB2, GPBAR1, GPR45, GPX3, GRAMD1A, GSTA2, GTF2A1L, GUCA2A, GUSB, HDHD3, HMOX1, HOMEZ, HOXA3, HOXA6, HOXA9, HOXB4, HOXC10, HOXD4, HPCAL1, HRH1, HSD17B14, HSPA4, HSPB2, IFT22, IL36R, IL40, INAVA, IQCE, IQCK, IRGQ, IRX3, ITGA2, KCNE1, KIF5A, KLHL24, KLHL6, KRT80, KRTAP29-1, LCE1A, LCN2, LIME1, LIN52, LINGO3, LMTK2, LRCOL1, LRP4, LRR1, LRRC37A3, LRRN4, MAB21L2, MACC1, MAL, MALSU1, MAP2K3, MAPKAPK2, MB, MCCD1, MCF2L, MELTF, METTL24, MGAT4B, MGRN1, MGST1, MOB1B, MRPS6, MTHFD2L, MYDGF, MYO1C, NACC1, NANOS1, NDEL1, NEBL, NEU4, NIBAN2, NID1, NKD2, NLRX1, NR1H3, NR2E3, NR2F1, NR3C1, NUMBL, OR14I1, OTOP2, OTUD3, PABPC4L, PANK4, PARVA, PCDHB6, PCIF1, PCK1, PCK2, PDP1, PGAM1, PHLDB1, PIEZO1, PKIG, PLAU, PLCD4, PLK1, PLSCR4, PLXNA4, PLXNC1, POGLUT3, POLD4, PPFIBP1, PPIB, PPL, PPP1R16A, PRELID1, PSMA1, PTGES2, PTGR2, PYGO2, RAB15, RAB42, RAPGEF3, RCN1, REC8, RHBDL2, RHBG, RHEX, RHOB, RIMKLB, RNF19A, RNF212B, RNF220, RNF38, RPL22, RRP1, RXRA, S100A13, S100A3, S1PR3, SARDH, SCUBE2, SDC2, SEC24A, SEPTIN12, SFXN5, SGSH, SIM1, SIRT7, SIVA1, SLC16A1, SLC16A12, SLC22A14, SLC22A8, SLC23A1, SLC25A44, SLC35F6, SLC36A2, SLC39A11, SLC43A2, SLC4A1, SLC5A2, SLC5A3, SLC67A1, SLC6A19, SLC75A1, SLC7A8, SLC9A9, SLFN13, SMARCA2, SMC5, SMCO3, SMIM14, SMIM20, SMIM22, SMOX, SNX31, SPATA24, SPPL2A, SRL, SRPK1, ST6GALNAC6, STEAP1, STK11, STOML1, STRA6, STX16, STXBP1, SUMF2, SYNE4, SYNPO, SYS1, SYT6, TANK, TCEA2, TDP2, TEX29, THAP3, TJP2, TM4SF1, TMEM120B, TMEM131, TMEM167B, TMEM168, TMEM171, TMEM263, TNFSF18, TOP6BL, TRIP6, TSPAN9, TXNRD2, TYK2, UBE2K, UBN2, UBXN6, UGT1A1, UGT1A7, UGT1A9, UPB1, UPP1, USP24, UTS2B, VIL1, VNN1, VTCN1, XPNPEP1, XPO5, XTBD1, YOD1, ZNF184, ZNF496, ZNF84
Column: 43587_2026_1221_MOESM4_ESM.xlsx-fig5c-gene

Paper: PMC13661257
